Paper: PMC2584107
Source: Rummagene, which extracts columns of genes from supplementary tables. Genes are given as human symbols even where the study used another organism, and not in the table's order.

Column: 1756-0500-1-94-S2.txt--Unnamed_6
Caption: and higher sensitivity when compared to traditional microarray technologies [15,16]. The microarrays used represent **2**  Additional file 2An ascii tab-delimited file is provided containing the listing of the probe IDs (PROBE), the log2 fold-changes (LOG_Q), the log2 fold change estimated variance (VAR), the P-value (P), as well as several gene identifiers, for the 565 selected probes from this analysis  Click here for file
Genes (288): SVBP, ELF5, GCNT2, PHC3, CHUK, SFN, OGT, TOPBP1, S100A4, DYNC1H1, KIF1C, MPLKIP, GTF2H5, RIMS3, GPC1, ZNF257, KRTAP10-12, RAPGEF2, BAZ2A, AP2B1, CSNK1G1, MSS51, SCG5, COMMD6, FAAP100, ANKFY1, FBXO45, NSMF, RPS18, CYP2J2, NRG2, CST9, TIRAP, DTYMK, ITCH, PTBP3, CPD, CDC7, RPS23, PDCD4, BAIAP2, DAG1, PFDN2, ATF3, ZNF623, TAS2R14, FAM120B, CALR3, LZIC, ZCCHC3, TDRD5, GRK4, ATP6V0A2, FPGT, KLHL22, GUCY2F, MCM4, RPL7, ZNF638, TIGD4, TAF9, MBTPS2, RBBP8NL, ING5, SPAG17, ZNF165, CFAP263, PAM, FGFR2, GULP1, SNRPG, MAG, SLC12A7, RNF157, CEP295, ASPM, FAM8A1, CASD1, AVIL, ZCWPW2, RPL21, RPL37A, INSRR, SPAG5, MOV10, RGSL1, TIMMDC1, ARHGAP32, ARFGAP3, HDAC5, STRA6, ZNF593, S100A6, TARS2, TANK, RTKN2, GDPD4, FLII, KCNH4, GARIN1B, NFATC3, H4C4, PRKCD, KCTD10, ENO3, KIF15, MGAT2, MAP3K8, NSD2, LPIN2, XAF1, BDKRB2, SLAMF8, UNC5C, SESN2, TMEM184B, OS9, SCML4, ATP5F1E, INHBE, UBL5, DEPP1, CPAP, DNAH14, ACSL1, ADGRA2, OR4F15, FRMPD4, RCC1L, RSPH6A, COPS9, CPNE3, RPS26, ACADSB, COL18A1, BBOX1, CA7, DNMBP, GRIK4, QDPR, ILF3, PLD1, SLC23A2, BUB3, SIRT3, CCL20, RPLP2, ELOVL3, NIPAL2, RPL41, GJB6, FAM78A, TTC6, TDRD1, XG, NXT1, NACC1, RPL23A, CD36, SLC11A2, CD3E, EYA1, OTUB2, IL6, RPS17, VPS4A, RPL32, EFNA5, ARHGAP6, ZNF503, KANK2, TSNAXIP1, RPL22L1, CLDN22, GTF3C4, DDR1, TXNDC17, SERP1, LYNX1, ANKRD36B, FYB2, GNA11, ANO2, DENND2B, CEP85, DAD1, NME8, SULF2, SEC61G, UTP14C, CCDC18, BLM, APEH, CS, CKS2, ANO6, SUSD3, CDR2L, GCNT1, ZNF490, RPS27, AKAP12, NHP2, PDIA4, LRP8, UGT2B11, TIMM8A, SIRT4, PSKH2, RPS6KA3, TRPC4, PAGE1, PXMP2, CDO1, DLGAP5, METTL5, SNN, IQGAP3, HERC4, PODXL2, LYSMD2, PTP4A3, C3AR1, NMRK2, OR52N2, DENND5A, RPS7, NEK4, TXN, NRCAM, EXO1, BCL9, ST13, RASSF1, SH3BP4, PLA2G2E, NAALADL2, MAPK13, H1-6, RPL31, LRRFIP2, DOCK9, RTN2, LDLRAD4, ATXN2L, G2E3, SLC39A3, HBQ1, IFRD1, SERF1A, MACROD2, CXCR3, TIGD1, EPS8L2, ACOX3, TRIB3, UGT2A1, FAM91A1, MID2, PIGG, RABGAP1, DHX9, RHOH, COX7C, RPS21, KCNK4, AGPAT2, RAD23B, EXTL3, ZBTB12, PAGE5, PLXNA3, NCSTN, RPL38, NKPD1, EIF3E, ADAM10, MTCL2, MFN1, LZTS2, ELF2, UQCRH, MSMB, SNAI3, PAWR, POLR3K, CDKN2B, PTPRN
